Paper: PMC9680237
Source: Rummagene, which extracts columns of genes from supplementary tables. Genes are given as human symbols even where the study used another organism, and not in the table's order.

Column: biomimetics-07-00194.nxml--No
Caption: optimization problems were selected for testing [28,29]. The specific function expressions are shown in **Table 1**  Benchmark functionsF1F2F3F4F5F6F7F8F9F10
Genes (8): ATP5PF, F10, F2, F3, F5, F7, F8, F9
